Paper: PMC7583625
Source: Rummagene, which extracts columns of genes from supplementary tables. Genes are given as human symbols even where the study used another organism, and not in the table's order.

Column: peerj-08-10198-s006.xlsx-Macrophage_related_DEmRNA-mRNA
Caption: Raw data  Click here for additional data file
Genes (294): UROC1 ALPL STIP1 NCAPG ABCD1 CDCA8 CDC20 C1QL1 CENPW KBTBD11 FAM20B ANO10 GLA MARK4 NEU1 NDC80 OGDHL CKAP4 GBA1 KIF2C HSP90AB1 PCK1 CACYBP NHSL3 PEG10 CCNB1 RMI2 NRM SDS MAGEA1 PLK1 MKI67 MCM5 PEMT ZNF219 IGFBP1 SAE1 SLC39A7 PBK CDC25C NCAPD2 MCM2 CCNB2 SKA1 BLOC1S3 SMARCA4 TAGLN2 SLC26A6 SKAP1 TOP2A DDX39A UBAP2L PRC1 DSN1 COXFA4L2 MRPL9 DTYMK SLC25A47 CBX4 TUBG1 DARS2 ARPC5 ATP6AP1 MDK DHODH CBX1 LCAT NCAPH ABCA8 CYP39A1 C17orf58 IRAK1 PSMD2 RRM2 PYGB MLEC CHD1L CDT1 NEK2 TMEM98 PIGC PLOD3 MYBL2 TYMS CTSA SF3B4 GPC3 TPX2 LAPTM4B SH3BP5L SAA2-SAA4 MAZ CENPM GRAMD1A PLA2G2A XPO5 KIF20A ITPKA NPLOC4 HMGB2 AURKB KLHL12 CSAG1 HJURP SPC25 IPO9 BCL9 KIF4A SLC39A1 TOR3A NARF MCM7 PSPH CCNA2 RPN2 MAGEA6 APCS RECQL4 TPD52L2 RAP2A TARBP1 SAA2 HGFAC DNAJB11 LMNB1 POLD1 GINS1 STMN1 TOMM20 AKR7A3 SLC9D1 ASS1 ECT2 ADAM15 AKIP1 NACC1 FITM1 CDKN2A CUL7 TMEM106C CCT5 ACADS ZNF687 TACC3 VBP1 SLC41A3 PSMD10 SOX12 E2F1 NUF2 GMNN PSME3 TSEN15 NCSTN UBQLN4 MAFG UCK2 CCT6A PSKH1 NDRG3 SHC1 CCDC34 CDCA5 GNAZ PRKDC TSPAN17 CPD SORT1 TBCE CHAF1A GRK6 ANLN RNF157 INS-IGF2 HGS ADH1C CKS2 FLVCR1 DUSP12 CDC45 MELK ESR1 C9 XRCC1 IQGAP3 UBE2Q1 TCF3 CAD ABCF2 TMCO1 CCHCR1 PIGT HMMR MPZL1 SMG5 APOBEC3B CENPF PDZD11 IP6K1 POC1A TROAP REPIN1 FAM111B CDKN3 OXT CKS1B BCAT2 ASPM ENTREP3 KIFC1 NNMT SAA1 G6PD PRKAB2 SLC38A12 ACLY FOXM1 ARPC1A SNX27 MCM6 TUBA1B HS3ST3B1 ANKRD52 C6 CCDC137 TCF19 MCM3 TRAF2 VPS45 EZH2 RFC4 ZWINT AGPAT1 UBL4A CLN6 KPNA2 PCNA GCGR GSTZ1 MCM4 ADM2 LAMC1 BLVRA CFHR3 ASF1B BIRC5 SLC4A2 RNASEH2A RACGAP1 TCOF1 MAGEA3 CDC25B UBE2T PYGO2 SSX1 TBC1D16 PYCR1 UBE2S ARHGEF11 HOGA1 UBE2C FEN1 MSH2 DTL SLC13A5 SPC24 CSTF2 TAF6 PTTG1 CKAP2 ASPG GNPAT CDC6 CCDC97 TK1 SPATS2 AURKA NUSAP1 DUSP9 LARP1 KLF13 CDK1 PHGDH CDKN2C ZNF282 CRIP3 MND1 ILF2 C1R MBL2 GTPBP2 SACK1D ADCY6 IGSF3

Column: peerj-08-10198-s006.xlsx-circRNA_network-mRNA
Caption: Raw data  Click here for additional data file
Genes (27): CDK1 ASF1B PRC1 RACGAP1 KPNA2 SKA1 UBE2T CENPM ANLN KIF20A MELK CDC25C TOP2A CCNA2 CDCA8 HMMR MCM5 BIRC5 NCAPD2 MCM7 UBE2C EZH2 NEK2 KIF4A ECT2 NCAPG DTL
